Paper: PMC12771807
Gene lists read by software from the paper's tables and supplementary files (Rummagene). Names were converted to human gene symbols, whatever the organism studied; row order is not kept.

Column: 12859_2025_6338_MOESM1_ESM.docx-10-Gene_symbol
Genes (6): CGB5, CYP19A1, GPX3, LRAT, MATN3, SERPINE1
